Paper: PMC6528785
Gene lists read by software from the paper's tables and supplementary files (Rummagene). Names were converted to human gene symbols, whatever the organism studied; row order is not kept.

Column: v1.xml-Table_3-Healthycontrols
Genes (9): C2, C4A, C7, C6, PPP1R3A, C9, C3, C12orf57, C5
